Paper: PMC13502176
Source: Rummagene, which extracts columns of genes from supplementary tables. Genes are given as human symbols even where the study used another organism, and not in the table's order.

Column: jciinsight-11-202628-s328.pdf-8-Marker
Genes (10): ARG1, CD14, CD33, CD38, CD4, CD69, CD8A, FOXP3, FUT4, IDO1
